Paper: PMC11077361
Source: Rummagene, which extracts columns of genes from supplementary tables. Genes are given as human symbols even where the study used another organism, and not in the table's order.

Column: ijbsv20p2339s1.pdf-1-COL1α1
Genes (11): CCL2, CXCL2, GUSB, IL10, IL4, IL6, MMP13, MMP2, MRC1, NLRP3, NOS2
